Paper: PMC3804956
Gene lists read by software from the paper's tables and supplementary files (Rummagene). Names were converted to human gene symbols, whatever the organism studied; row order is not kept.

Column: fphar-04-00130.nxml--Human_Gene_name
Caption: Table **1**  Nomenclature of human and mouse connexin genes and proteinsGJE1GJB7GJB2GJC3GJB6GJB4GJB3GJB5GJD3GJB1No human orthologGJD2GJA4GJA5GJD4GJA1GJC1GJA3GJC2GJA8GJA9*GJA10
Genes (21): GJA3 GJB5 GJA1 GJA9 GJD4 GJD2 GJD3 GJB2 GJB1 GJA8 GJB3 GJB7 GJB6 GJC3 GJA4 GJC2 GJB4 GJA5 GJC1 GJE1 GJA10
